Paper: PMC9187521
Gene lists read by software from the paper's tables and supplementary files (Rummagene). Names were converted to human gene symbols, whatever the organism studied; row order is not kept.

Column: mmc1.docx-1-protein; mmc1.docx-2-Protein
Caption: Supplementary tables
Genes (194): ABCF1 ACLY ADAR AGO2 AHCY ATIC ATP1A1 ATXN2 ATXN2L BCLAF1 C1QBP CAPRIN1 CELF1 CHTOP CKAP4 CNBP CNOT1 COPB2 CSDE1 CSE1L DDX1 DDX21 DDX3X DDX46 DHX15 DHX57 DHX9 EEF1G EEF2 EIF2S1 EIF3A EIF3C EIF3D EIF3G EIF4A1 EIF4B EIF4G1 EIF4H EIF5B ESYT1 EZR FAM120A FEN1 FLNA FUBP1 FUBP3 FXR1 FXR2 G3BP1 GANAB GDI2 GIGYF2 HDLBP HNRNPA1 HNRNPA2B1 HNRNPA3 HNRNPAB HNRNPC HNRNPD HNRNPDL HNRNPH1 HNRNPK HNRNPL HNRNPM HNRNPU HSP90AB1 HSPA1B HSPA4 HSPA8 IGF2BP1 IGF2BP2 IGF2BP3 ILF3 KIF5B KPNA2 KPNB1 LARP1 LARP4 LARP4B LRRC47 LSM14A MAP4 MATR3 MKI67 MOV10 MYH9 NONO NPM1 NUCLEOLIN NUFIP2 PABPC1 PABPC4 PARP1 PCBP1 PCBP2 PDIA6 PNN POLDIP3 POLR2B PRDX6 PRKDC PRMT1 PRPF19 PRPF8 PRRC2A PRRC2C PTBP1 PUF60 PUM2 PURA PURB RAB1B RACK1 RAN RANBP1 RBM12B RBM15 RBM3 RBM39 RBMS1 RPA1 RPL10 RPL13 RPL15 RPL24 RPL26 RPL3 RPL4 RPL5 RPL6 RPL7 RPL7A RPS13 RPS14 RPS16 RPS18 RPS2 RPS27A RPS3 RPS6 RPS7 RPS8 RPSA RRBP1 RTCB SAFB2 SERBP1 SF1 SF3B1 SF3B2 SFPQ SLTM SND1 SNRNP200 SON SPATS2L SRP72 SRSF2 SRSF6 SSB SSBP1 STRAP SUPT16H TARDBP THRAP3 TIA1 TIAL1 TKT TLN1 TMPO TOP1 TOP2A TRIM25 TSLIG3A TUBB6 U2AF2 UBA1 UBAP2L UPF1 USP10 XRCC5 XRCC6 XRN2 YBX1 YBX3 YLPM1 YTHDC2 YTHDF2 YWHAB ZC3H7B ZC3HAV1 ZCCHC3 ZFR ZNF638
